Source: Rummagene, which extracts columns of genes from supplementary tables. Genes are given as human symbols even where the study used another organism, and not in the table's order.

Genes (16): CCR4, CXCL9, CD274, IL4, IL10, GATA3, PDCD1LG2, CCL5, CXCR3, CCL17, CTLA4, CCR5, CXCL11, CXCL10, CCL22, CCL4
Column: pone.0169496.s001.docx-0-Target_gene
Caption: of dissociation curves. The target genes for which primers were designed are detailed in **S1 Table**  Hamster primer sequences designed for real time RT-PCR.(DOCX)  Click here for additional data file

Paper: PMC5245871
